Paper: PMC7870626 (part 1 of 7)
Gene lists read by software from the paper's tables and supplementary files (Rummagene). Names were converted to human gene symbols, whatever the organism studied; row order is not kept.

Column: 204_2020_2970_MOESM1_ESM.xlsx-cI_Deguelin-Gene_ID
Caption: Supplementary file1 (XLSX 16231 KB)
Genes (2184): CDK19 TAGLN MCOLN1 ACOX1 SEMA6A SRD5A1 GIMAP8 AASDHPPT CIT PIK3C3 SRSF7 ABCF3 DDIAS ALDH8A1 NUP37 H2AC11 POLE3 XBP1 DEPDC1B ZNF469 SGO2 EIF5 DAD1 VPS72 DCK YKT6 GTF2A2 SULT1C2 HES5 SPTAN1 KAT2B NES SYNE2 ENO2 KCNK1 TNFSF13B PPARD MRPL15 MIF PRUNE1 GADD45G UFM1 SHCBP1 CRTAP NIPSNAP3A G3BP2 RAB1A KAT6B TTC4 RPL8 RGPD1 IGF1R EEF2K NFKB2 ARPP19 TUT7 PIK3R4 ABHD6 DNM1 ATP6AP1 SHC1 ATP5PF CS COQ8A APEX1 GNA11 SLC39A10 ZNG1F STUB1 MINDY1 TUBB3 CCNE2 SOX4 HSF1 ETNK1 CDC45 TMEM167A RPL22 ATP6V0E1 USP22 SCP2 COIL TBX2 PITPNA EIF1AX ASS1 ITPR2 ACAT2 RPL26 FBXO7 GNAI3 ANO10 BLMH CALM1 TSG101 XPC HBA2 GABBR1 PSMC6 EBP SDHB IER2 MAP2K4 PECAM1 PSMD2 FBXO5 ACAA1 CCNA1 SLC1A2 CASP7 C6orf62 ANK1 TNC GNMT SRPX BBS10 SLC7A5 B4GAT1 ZNF165 GTPBP8 SPCS2 HSPA6 PCCB CYC1 PCMT1 NCK2 PAK1 HSPD1 GET1 STAT1 SNX11 HSPA13 RHEB GEMIN5 MANF SRSF9 TF CCDC92 HSPB1 POLR1C MVP NUCB2 NPDC1 PAK4 GLUD1 DOCK2 KIF15 CYP26B1 RBM6 RBM12B ECH1 FAM229B CAT CFL2 AHSA1 POLG2 PIGP ARHGAP9 PUF60 FAT1 SGCB CD58 NUS1 SSR1 GOLGA2 EI24 PHLDB2 BBC3 CYP2E1 TMBIM6 RNASEH2A NRCAM SNX6 NR2F2 EIF3C TSKU AP2B1 AMPD3 HEBP1 ADGRG1 SELENOS BRPF3 RGPD2 EIF3A ADAM10 PDGFB EPHA7 POU4F1 NR4A2 PPCS ACTN2 BIRC5 HDGFL3 BCL7B NAT1 MLLT11 MRPL19 SLC11A2 NAA50 PPM1E ABCC2 BCL2L1 GRN HMBS MAST2 TATDN2 TIMP1 CRISP3 RBM15B ASAH1 TMEM65 ACE GRB10 SLC37A4 GAA MED21 PPM1L TMEM14C CAPN1 MYL1 ADORA2A ACADVL CXCR4 RAE1 SLC6A8 CCNG1 TNFRSF21 SLK VAT1 ITGB1 KCNJ8 FCHO1 EGFR MTA1 REEP5 IDH3A INHBE LHX2 RAPGEF2 TP53BP1 CSNK1D FBXL12 SCRN1 UBA52 LUM COX8A NEK2 ATP1A2 NSDHL FAM174A RTN2 B3GALT6 ZMIZ1 COL5A1 UBE2C HSP90B1 NR5A1 ATP6V0B PCDHA1 CDKN1B NIT1 COXFA4 SUMF1 SCARA3 CSRNP1 SPAG7 IKBKB MSMO1 MED12 MXRA5 LAMC2 CREBBP PSMF1 EXOG CEBPB GAGE2A LIG1 ADAM12 NUP133 CCND2 CCNH ALG8 IFRD2 CSK HMOX1 VWF SCOC IKZF1 LRCH4 SLC2A6 MAPK1IP1L SEC11A CEBPZ ACTA2 USP54 EXOSC8 SYNGR3 MCM3 BDH1 B4GALT2 FLAD1 BNIP3L UQCRFS1 LDLR ARHGAP8 PEX3 NRF1 FYN G6PD MCM6 RAC1 ASF1A CARMIL1 RBP1 SACK1D HSF2 PDHB PAF1 UBR7 USO1 GEN1 MT2A MRPL3 IFI44 PSMD10 DCC AMY2B H2AZ2 DMRTA1 HNRNPF MCUR1 HPN RHOB BCL2 NCAM1 GINS1 RRM2 CHERP ELAC2 RRS1 PRKCD GALNT3 SLIT2 RPL11 HMGA2 COPZ1 EIF4EBP1 TMCO1 CAST TCERG1 FGFR2 ELOVL6 TTC17 DNAJB6 OXA1L HLA-A MSH2 FDPS NR1H3 CSNK1E TNFAIP2 HAUS1 TP53I3 BLVRA CNOT4 CITED2 COL1A1 ACD ATF1 CDK6 GTF2H2 PIP4K2B PTPRK ZDHHC16 MPC2 PSMD14 GNB5 CENPU ATP1B1 RRM2B TCEA2 NEUROD1 TUBB4B SEMA6D HADH STAT3 AKAP8L RPS6KA1 TLK2 ELP1 CIAO2A HAT1 TFAP2A NGRN NEFL AKAP8 MCL1 PPIE EIF2S2 H2AC19 PRDX1 CXCL5 SEC23A TRAM2 GABPB1 APBA1 SRP72 KRT19 WASHC5 MRPS16 NISCH WNT5A VAPB UTP14A PYCR1 SSB GNAQ ASPM RHOA COPB2 OPN3 NFYB CDT1 SYT8 COMT LMNB1 PTTG1 BPHL UQCRC1 UBE2Q2 SLC75A1 RPL6 OIP5 RTKN MEST HSPA1B SLC5A6 STAMBP CTTN TCTA CANX PHLDA1 HIKESHI TAPBP UBE2G1 MRE11 DUSP1 IPO13 CEL SKA1 SMAP1 MMP9 KLHL21 TM9SF3 CACNA1B LYPLA1 TLCD3A SDK2 COG7 HCST IFI27 ATP6V1B2 RXYLT1 CLIC4 PGAM1 ZNF395 PCNA KIF5C HS6ST2 EAPP CYTH1 MAFF TUBB6 NUP107 IRF7 ADAM8 COPS5 DDX10 CCT6A MELK RPL7A NSA2 PFKP H2AZ1 PIK3CA GGT5 LAT GSK3A TBPL1 PRKN FOSL1 RPL35 PLSCR1 PRDX3 JUN NHP2 YWHAB TGFB1 RPS20 CD320 DSG3 TTK SLC17A6 RPL24 RPS5 KLHL9 COQ5 CD24 SORBS3 FIBIN TERT RB1 HPRT1 RPS10 MEFV PGK1 NOP56 EMX2 AKR1B10 TXNDC9 SKP1 FLRT2 AEN HECTD2 ACP1 ESPL1 MAP6 DDR1 H2BC12 TCFL5 ORC4 KLF5 MAPK14 ABCB10 BCAT1 TXLNA FGF8 CENPW PAFAH1B1 MYL4 TBC1D9B CDH11 EPHX2 H3C10 POLR2K ASGR1 SOX9 GGCX UBE2K MBTPS1 MRPL58 AHCY TK1 FIG4 NUSAP1 PSME1 ARL4D PLRG1 PDIA5 ETF1 KIF2C MSL2 CCNB1 NEUROG2 CKS2 DCX ACTN1 CASP9 TMED10 ASF1B TESK1 STIL CTPS1 TUBB2A CDH2 CALM3 FDFT1 GARRE1 FLNA SNX13 ZNF555 AIFM2 CERT1 UBE3B ACTG2 PSMB6 P4HB CRELD2 FAIM VIM ZNF217 DECR1 ONECUT1 ARID4B TRAPPC3 EMG1 MAPKAPK5 MUC1 ANKRD26 NTRK1 RFC4 CCP110 ZAP70 KRT81 CXCL12 NLRC5 IL13RA1 STAP2 ZMYM2 ZDHHC6 PRKX GUCY1B1 RAD51AP1 HMG20B RRP1B ACTL6A CD74 FAM20B CCNF SGCE MRPL53 CYP2C19 CPOX BTN3A2 HSPBAP1 PLIN2 SULT1A1 CTSD TNFRSF10B MPO EPHX1 CORO1A SERTAD1 PUS1 ATF5 DHFR MORF4L1 ALDH2 NCK1 TMED2 NOS3 CYP39A1 HERPUD1 SMC3 DHCR7 RNPC3 HTRA1 GINS3 EXOSC4 SRSF1 GPC1 ANKRD10 P4HA2 CCNC INA GALE ACADM CCND3 DUSP11 RBFOX3 MSI2 HMGCS1 MYBL1 NQO1 SLC27A3 HEATR1 NOTCH1 ACBD3 GLUL HMGCR SMC2 SST SLC25A6 DEK CPSF4 HDAC6 PHKA1 SRXN1 CES2 DSC3 H2BC3 PSMD4 GPATCH8 TAF9 PMAIP1 MRPL12 IFRD1 TBP PDHA1 TRIB3 GFOD1 LSM1 CDK5R1 ZNF318 NR2F6 PLA2G4A UNC50 TAF7 GRM4 EIF3K RALA TGOLN2 OXCT1 PDE1A DDX42 MKNK1 TRAP1 CLTB RNH1 PARP1 NUF2 NOTCH3 PLEKHA7 HDAC9 PPARA COPA AIFM1 ENC1 GATA2 NOSIP CYP11B2 PTEN IKBIP RPL29 PSMA4 DERA PRKDC SPRED2 APP MCM2 CASC3 TFDP1 PRKAG2 MICALL1 CEMIP2 APOE ZNF260 ANXA8L1 FHL2 KAT6A LYAR TMEM97 C2CD2 RPL13A RNF145 AIF1 CARS1 HSPA8 ATP11C DEPDC1 CDC42 WIPI1 EP300 CLSTN1 RAB4A LSM6 NFKBIB BMF SMIM19 SRSF10 IARS2 PDHX TIGAR MARCKS RPL15 DAXX MRPL14 NFATC3 HK1 SAMHD1 TGFB3 DNAJB1 ARID5B CTNNB1 H2AC15 THEM4 CLEC7A IER3 CKS1B POP4 CD55 TIPARP TBC1D31 FOSB TNFAIP8 PPM1B ACHE RPS18 COL4A2 TIMM22 TPPP3 MAP1LC3A FN1 SLC2A14 SOD1 CENPF KRT18 ATP5F1B MDH1 MRPS6 SLC35A3 MAGI1 KCTD5 HSD17B8 PSMD8 PRKAG1 FKBP5 RGS2 SYN1 EMX1 OTUD7B CBLB HYOU1 PDCD6IP CAMK2B CAB39 LDHA METRN CBX4 IFITM3 AMY1A ZNF586 PCDHA9 KARS1 PLEKHJ1 XPNPEP1 PSAT1 LSM2 SLC35F2 PXN PYGL MPZL1 CSNK1A1 ZNF41 IL4R SLC6A3 ZBTB41 GUSB TOMM20 PIK3R1 ABCC5 MSH6 LAMP1 ID1 UBE2J1 BCL2L13 BRD3 C1QBP HSPE1 PSMA1 PLXDC2 RFC3 CDH5 SLC2A1 SEPHS2 FERMT2 ORC1 ANXA7 SLBP WDR43 ELMOD1 EFNA1 ST3GAL1 CEP55 PAICS NANOG ZNF180 GNB3 CREBRF NOL11 CHRNB2 TIPIN AMIGO1 ORMDL2 BCL2L11 H2AC6 BZW1 INPP1 ZEB2 PDE4C HCK GPS1 CENPK CDH10 AMER1 TRAM1 PFKFB4 DHDDS VAMP7 BRCA1 CLK2 OLFML2B ARHGEF9 EED SLC5A5 TP53 SLC7A11 GREB1 CDCA7 IQGAP1 POLE2 RUFY3 TM7SF3 APLP1 COG2 BZW2 NPRL2 DPY30 CYB561 MAPK1 FOXO4 SLC27A1 AKR1B1 LPGAT1 MEF2C SIX3 CNKSR3 MYCBP2 RPL28 GSTZ1 SPDEF ACSL1 PODXL DYRK3 ERBB3 CNPY3 HSP90AB1 CALR NOLC1 DCUN1D4 RELN EXOSC5 HSPG2 FOXO3 RALGDS GMPR2 GOLT1B COL5A2 KCNG1 OST4 MAPKAPK3 YTHDF1 IGFBP2 POMZP3 COL11A1 KIAA0753 TMEM126A CNTN1 STIMATE POU4F2 TXNRD1 PBK PDIA6 PARK7 PPP2R1A EZH2 GLDC MRPS17 VDAC1 DACH1 MYO18A TCEAL4 RAB11FIP2 FASTKD5 NR4A3 TXNIP NIPSNAP1 NHLH1 CIB1 LIMS4 BIRC2 CDC7 H2BC1 PGM3 NAA20 RAB6C NPEPL1 L1CAM ESRP1 KDM3A CTHRC1 NENF ARHGEF2 SIRT3 ATF6 GSK3B CDCA8 CRYZ CDC26 HSD11B2 FAH EXTL1 CEBPD MAPT MOB1A ADH5 UBA3 GLB1 ARPC3 SNRPG CYBRD1 FKBP14 PSMD9 LYRM1 GADD45B RRM1 TSPAN1 CHEK1 FZD1 MAD2L1 FURIN STK25 EN1 PRMT5 PPP1CB GIMAP4 NUDCD3 DLL1 ATF3 FPGS PROS1 ABHD4 DCTN6 FZD2 RPL7L1 ESR2 NAMPT CLDN5 TPX2 GNS TUBA1B CIAO2B MNAT1 NFE2L2 GRWD1 ABCA1 APBB2 SESN2 RSU1 ANXA5 P4HTM PHGDH MEX3B TIMELESS BLCAP MYB ITGAV IPO5 DAPK1 HEXB MAPKAPK2 C5 CREB1 MT1X GAPDH RNF121 PAPOLA SMAD1 LPCAT1 PIN1 NCBP1 USP14 DPH2 RRP12 PDS5A RRAGA PPIA MT-ND6 CNN1 PANK3 STX1A ATRAID SMARCA4 TRIP13 RPS27L RPS6 SH3BGRL3 UBE2V2 KDELR2 PSEN2 GSTO1 ITPR1 TRPV1 AP3M1 HACD3 CIAPIN1 NRAS FEZ2 SATB1 APOC1 RAD54L C1D CDKN1A UBE2A HDAC2 WDR12 MYC SYT1 PVR CENPA NCAPD2 WFS1 H2BC9 EPHA3 B3GAT1 NAV1 ROCK1 KNSTRN SYP IFNGR1 VGLL4 STX4 HES1 CLEC4A DFFA OGA BANF1 CTSL GSR ATG3 AKR7A2 KLK2 MTFR1 TUBA1A PRC1 S100A13 GSTM1 SPMIP6 SLC2A3 OPHN1 PSENEN DUSP14 DLL4 GSTM3 KIF18B G0S2 CLPX RPS7 DPM2 H3C4 BAAT POC1B-GALNT4 CMSS1 NDUFB3 GSTP1 NME2 ATP1A1 OXSR1 AURKA XRN2 ANXA2 BCAT2 EBNA1BP2 ASNS MTAP ZNF587 ARL1 TPR RAB31 GJA1 RARA CRY1 RFC5 COPS7A PPA1 DHX29 SQSTM1 VAMP2 ADO TJP1 ITGB1BP1 ORC6 SLC38A1 IDE CRK CRKL HAPSTR1 CDCA5 ADSL SACM1L FSAF1 VAV3 ATM DNA2 ERBB2 LMNA RPLP0 EIF4B HSP90AA1 BCL3 CALCOCO1 GNPDA1 AMDHD2 H1-0 SPTLC1 UGDH HERC5 INSM1 IDI1 SLC25A13 UBE3C UCHL1 TGFBR2 IGFBP4 PECR GAP43 PSMC3 TCF4 PLSCR3 WDR7 NGFR RTN4IP1 ACTA1 ECD S100A4 STXBP2 TCTN1 NUP62 WARS1 ICMT MTHFD1 BAG3 PRSS8 PGF ZNG1E PTPN1 NUP93 UBQLN2 LRP1 IGF2BP2 ITPKC JMJD6 MLEC EPRS1 PLS1 H3C2 B4GALT5 CDC25A FGF18 AP2M1 RPL4 TRAK2 CALU MDM2 CHRNA4 GNAI1 PRAF2 FANCI USP7 DNMT3A TLE1 ARIH1 MORN2 VBP1 EIF2B1 SYTL1 MED1 DDX60 KIF20A ILF2 CGRRF1 AQP1 SMARCC1 RPA3 NCAPG PRELID3B S100A2 SLC3A2 TM9SF2 PGA3 RUMY3 EEF1B2 DSG2 MT1G STRBP DENND2D MDK NFE2L3 KHDRBS3 TSPAN3 CHAC1 FTL PPOX PMVK ACLY FBL PGM1 PLEKHM1 LRRC41 NPC1 SPEN PLP2 STAR PPP2R3C STAT5B SEPTIN5 CHN1 ALAS1 GLI3 NR3C1 AMHR2 NUP50 JKAMP SLC71A1 KTN1 IRS1 FEN1 ATP11B NPTX2 COL6A3 TMEM185A PPP1R17 ETFB H2AC8 BLTP2 MMADHC KIFBP RFNG RPL32 GSTA4 VDAC2 KIF23 POPDC3 DNAJC15 PUS7 MYLK NDRG1 HOMER2 ATIC FAM13A TRAF6 TOR1A GABRB3 NVL CDK5 FSD1 PCDH8 CENPH VPS28 NOP58 DUSP22 MAPK3 ARFIP2 GDF15 RPL9 FGF7 RBM20 LOXL1 ABCA6 BUB1 KIF14 ALDOC VEGFA RAD9A RACGAP1 C2CD5 NRIP1 ADCY1 ZNF114 ZBTB21 MALT1 TP53BP2 PMM2 ANP32E ARHGAP1 MMP2 MAPK12 ASCC3 SUPV3L1 PSEN1 ARIH2 BLOC1S2 H2BC21 TPM1 SNRPD3 PIGB GNAS SCARB1 ADI1 PIGF CISD1 ATG4C DIPK1A TMEM50A CYCS CTSB ASB3 CD19 IGF2R NCOA3 NAIP BTG2 ZNF682 RAB21 EIF2S1 ARNT2 MYL12A CCT5 SCCPDH NFIL3 EGR1 EIF4G1 SUV39H1 SDC1 OLIG2 GGH KRT6A TCEAL9 KCNQ2 MRPL13 MT1E PSME2 NRXN1 SULF1 EDEM1 ABCB6 FAS ALDH9A1 VPS4B CCDC86 LRRC34 EEF2 MCM10 ADAT1 SNRPA ALDH3A2 EEF1G KIF4A PTX3 PHF5A IGHMBP2 TALDO1 PSMD3 SLC1A3 HLA-B EOMES CDCA4 MBNL1 TUBB2B ATP6V1D RRP8 LEF1 GPHRA TUBG1 NUDT9 FBXO11 CDKN3 GLOD4 ASCL1 CYP2C9 SMIM15 CARD8 BIRC6 PIH1D1 DUSP3 TOPBP1 SEMA3A RABGGTB DFFB NNT DHRS7 DPP10 RIPK1 TRAF1 TENT4A STC2 ENOSF1 LPAR2 CLU CACNA1A SMC4 KIF18A IFITM2 DRAP1 MTR NET1 DAG1 COX6B1 H2BC13 SOCS1 UNKL CYP51A1 PINK1 G3BP1 ISL1 ATMIN H2BC15 GGT1 CNDP2 KDM5B PPP2CA AMY2A HLA-E GDI2 NT5DC2 RPN1 TM2D2 ERO1B LAP3 HSD17B11 MAP3K4 POLD4 GMIP SLC25A4 ZFAND1 CPS1 CHST11 CCN2 AKT1 SEMA5A TMEM128 SOCS2 DNAJA3 PRKAB1 TEX10 COASY IFI44L KEAP1 MITF SLC25A27 RNASE4 STEAP1 ST3GAL5 FUT4 AR PCM1 PHKB TACC3 RPS2 RAI14 CTH NOC3L PNKP RPS27A PFKL BCAS2 SLC25A14 SHB PAX3 PTK2 ILK EXT1 SNURF AXL MTF2 NDUFA1 LGMN RPL19 KCNK9 PHLDA3 ANLN WASHC4 PRKAB2 KRT17 UBE2L6 MUC20 E2F7 GAS2 TERF2IP CCL2 WDR3 LAGE3 MRPS2 POLB CETN3 MDH2 DDIT3 GFUS ABCB1 CASP2 RFX5 PIK3R3 MED24 SNAI2 DRD2 RPL36 DHX15 SEC62 CASK WDTC1 PAXIP1 RAB27A TNIP1 RPSA TRIB1 PPM1D FRS2 DBNDD2 LMOD1 ETFA PPARGC1A MCM7 NDUFV3 SKIC8 DTL LBR STAT4 MAP1B GRIK5 JAK2 SLITRK1 GTF2E2 NOL3 PAIP1 TWF2 PLAGL1 POLR2E RAD51C PRNP NFKBIZ CEBPA ITGAE RASSF1 GOT1 SUCLA2 ST7 BLVRB FBXO32 NOTCH2 DNMT1 BEX3 MBOAT7 GRB14 FBXO21 MYBL2 CBR1 CREG1 BSCL2 HADHA PSME3 PLGLB2 ZWINT HIF1A ITFG1 MYO10 GADD45A DUSP4 SLC17A7 EXO1 FIS1 CHP1 ZP3 JAK1 ANGPTL2 LILRA6 ELAVL3 CCND1 GINS2 PPP2R5A TSEN2 MAP2K5 MND1 CHMP4A NDUFV2 TIMM9 PRKG1 CEP57 RBM34 FKBP1A KLF6 SUMO1 NUP85 INTS3 CYP2D6 MAPK9 HHIP ARSG RSL24D1 H3C3 PSMC1 EBF1 HEXA APTX ORMDL3 PI4KA NNMT PTPRCAP CDK1 PEBP1 BCL2L2 SOS1 GDPD3 RANBP2 XIAP CDC25B ATG12 RPL17 CREM RUVBL1 PFAS TUBA1C SEL1L TPRKB IFI6 CLK1 SLC35B1 CTNNAL1 F2R LIPA GNA15 FPGT EPHB2 MTF1 RPAP3 ABCC1 PRKAA1 VKORC1 KCNF1 CDC20 CDK13 PPIL1 ETS1 OTX2 PSMD12 IKBKG OSTC YWHAZ ANKRD36B MSRA P2RX3 ZFAND2A GXYLT1 ATF4 SFTPA1 TIMM23B STXBP1 SMARCA5 HSPA9 ACAT1 TPD52L2 DYNLL1 GBF1 IFITM1 LSM5 PPP2R5E RAC2 PRPF4 CTCF CDC6 RECQL TPBG TOMM34 SPAG5 GRIA2 CCT7 GMNN RHOV KLHDC2 EVL ALDOA PLK1 PXMP2 ROBO1 PLCB3 NCAPH CHMP2B EPS15 FKBP4 MAP4K4 ECI1 POLR2H CDK2 GNAI2 ZW10 GIN1 CHMP6 SUZ12 INPP4B BTG3 SKIC2 MAT2A SPC25 GPX4 MCM4 TMX1 ID2 CPNE3 TOMM70 HLA-DQA1 CDCA3 CLTC RAD50 ME1 SLC35A5 ETV1 COL2A1 AURKB APPBP2 C1QB IGF1 NMT1 BRMS1L CDK4 F3 GTF2H2C CHAT CDH7 SEPTIN10 KCTD9 RNF167 RNPS1 MRPL36 CHMP4C SNAP25 TRIM13 ADGRE5 SELENOW BAD PAPSS1 FBXO22 YIPF5 TPI1 KDM5A CCDC85B MTHFD2 ME2 GPX1 TXNL4B DDB2 ARNT KYAT3 GUCY1A1 CAPS SNCA PEG10 ZRANB2 ITGA4 MAPK13 ZBTB35 NPTX1 CRABP2 CHEK2 RPS25 SMNDC1 MAN2B1 RUMY1 PRDM10 ZWILCH AHRR ARHGEF12 CSNK2A2 PKIB BRD2 SLC1A4 THAP11 GSDMB CCNG2 SLC25A46 BDNF SLC25A5 MAP2 LEPROTL1 SYPL1 MAP7 HSPA2 PRR11 SNX7 YME1L1 E2F1 CAMSAP2 KHDC4 KIT CHAC2 FSTL1 AATF CCNB2 TIAM1 ZNF367 IFNAR1 CENPE NRG1 GPHRB CHIC2 INSIG1 JUNB DLGAP5 RRAD PTPN12 DBF4 HTATSF1 PRR7 DLAT COA6 WIPF2 ATP2C1 TGFB2 TFAM H2AX SEMA4B PRKACB PTPRF SRSF2 OAZ1 ERO1A FOXJ3 TRIAP1 RNMT GABARAPL1 TIMMDC1 GLRX H2BC14 SENP6 SMARCD2 DMAC2L ATP5MK SPOPL ABCF1 ATAD5 RPL39L PKIG RUMY2 XPO7 KIF13A DYNLT3 SLC35A1 STOML2 ISG15 FIRRM MACF1 RELB NUDT5 ATRX POR PDK4 AGL NUP88 GAGE1 COG4 TXNRD2 CCNA2 PRKAR1A GCLM E2F8 EEA1 PRKACA PIK3C2B SNRPB ZNG1A PPP1R15A TSC22D3 XRCC5 EIF3D ENOPH1 CIAO3 PSIP1 ABCC4 FGF2 RAD21 NEFH USP6NL PRKCB PAFAH1B3 MKI67 INS FASN TMED7 DCP1B UHRF1 LCP1 NDUFA13 TRUB2 CES1 ATF6B COL16A1 SCN3A ICE1 MRPL37 KNL1 PLA2G7 VEGFD TOPORS UBE2T RBX1 IARS1 USP1 SPTLC2 PPP1CC MCEMP1 ZNF451 RAN TRIM2 HSPA5 H1-2 RPL27 SIX1 PARP2 ZNF274 CRIM1 SMAD5 UEVLD PGA5 RMI1 SLC47A1 C2CD2L MAFG GNB1 POP5 TIMM17B NFKBIA EIF3E NME1 PGRMC1 CHKA DNAJB9 MPDZ BTK LSS RPA2 EIF1 LRRFIP2 NEIL3 ZNF589 HS2ST1 SESN1 C1orf162 NFKB1 COL4A1 SLC18A2 PSRC1 H2BC5 MOK UBB PLOD3 DAAM1 WASF3 BECN1 ZNF420 H1-4 DLG4 EFCAB14 LRPAP1 SRM DDIT4 RPIA GDPD5 BRIP1 GSTM2 VRK1 PLA2G15 GCLC NUDT21 DMTF1 TYMS POLR2I DDC SGPP1 GSN ABL1 AOPEP RWDD4 CMPK2 MRPS23 PTPN6 ACOT9 MAP1LC3B PWP1 MBNL2 FCER1G TST MTMR2 TES ALDH7A1 SH3GLB1 RPL36A B2M PIK3C2A TXNDC5 RPS3 PRDX2 KIF11 NR1D1 SMAD4 HSPA4 RFC2 REL TNFRSF1B UQCRQ LRP10 GPI STEEP1 SYT4 DNAJB4 C1S RPP38 BUB1B PSAP DNM1L RPL3 STMN2 MBD4 AKR1C3 NCAN RPP40 TARBP1 IFIT1 AARS1 NSG1 RELA EPB41L2 PLK3 AMZ2 SRP9 NFATC4 SLC30A1 XRCC1 BAX SCAND1 PSMB3 ATP5F1C ARF4 TOP2A NFKBIE IRF1 NR2F1 DNAJB14 PCLAF FTH1 METTL2A DLX5 TIMP2 CTSS AK3 RPS13 ELAVL1 BID SMAD3 CA2 PCBD1 MRPL40 PRKCZ RBKS DUSP6 HSD17B10 STMN1 DCTD HOMER1 COL1A2 PTK2B CTNND1 ARRDC4 CHUK PFN1 RNF19B SMC1A PAX6 ACADL CTTNBP2 PRL SAT1 EBF3 SPR CNN3 MORF4L2 GRIN2D CNPY2 PSMG1 ENDOG ELOC FOLH1 ISOC1 SERPINE2 STK10 CANT1 KITLG RASA1 DDR2 ATP6V1F KLHL24 SGK2 SCYL3 PSMA7 NR1H2 DENND3 DNTTIP2 USP18 CDC16 CIRBP HELLS HNRNPM ATAD2 HMMR CDK7 CASP3 NCEH1

Column: 204_2020_2970_MOESM1_ESM.xlsx-cI_Fenpyroximate-Gene_ID
Caption: Supplementary file1 (XLSX 16231 KB)
Genes (2063): TUBB2A GTF2H2 H2BC13 SYPL1 RABGGTB DTL NAV1 DNAJA3 EBF3 HSPA2 COPS7A TOP2A PLSCR3 MAP2K5 PMAIP1 SCYL3 TIMP1 CXCL5 BIRC6 FKBP14 CHEK1 PRKAR1A AMY2B BTG2 CCNB2 UQCRQ UBE2L6 NEFH ETFB ALDOC SPEN MAPK1IP1L EEF1B2 FN1 APTX GABPB1 GSTP1 TRPV1 CPOX CDKN1B CAMK2B AOPEP FCER1G PHLDA1 FPGT STX4 GNS NDUFA1 PMM2 BRD2 PAXIP1 DNAJB14 RRP8 PWP1 GPATCH8 GIMAP4 MT1G RPS27L STEAP1 MBTPS1 TJP1 PRL ELOVL6 AEN GLI3 EBP PPP2R1A MBNL2 CALM1 CALR UNC50 DNTTIP2 CCN2 ARID5B LPAR2 WDTC1 SPTLC2 ZNF395 SMNDC1 SORBS3 IPO5 DSG2 NUP107 ITPR1 NOTCH2 VEGFA IGFBP2 EIF1AX CYP2C19 TTC17 CSNK2A2 DDX10 CAB39 COXFA4 FOLH1 HMGCR CHUK PPP2R5E CRKL CNN3 GMPR2 ZNF260 NR1H3 MRPL19 DMAC2L EXTL1 CYC1 CIRBP GREB1 COPZ1 RWDD4 TOMM70 CDT1 SQSTM1 CANT1 CYP51A1 CTTNBP2 MEX3B ATP1A1 PRKN S100A13 SRSF7 TNC IFI44 IGHMBP2 MED21 SOX4 TIPIN TMEM97 OLIG2 KCTD9 PLGLB2 BRPF3 MAPKAPK5 LUM BUB1 DDX42 ANXA7 STOML2 CAPN1 VAT1 EIF4EBP1 HAT1 MYO10 ERBB3 RMI1 AP2M1 CYB561 LSM6 KIF14 LIMS4 MINDY1 GAGE1 PRPF4 SCARA3 NCK1 FAIM GALE RRM2B EEF2 WASF3 GNMT PRC1 WDR12 DNMT1 HK1 ITFG1 P4HB PNKP RPL6 EBF1 KIF18A TTC4 SLC1A3 SMAD3 NAA20 ARHGAP8 CREBBP CSRNP1 NCAN MCM2 ID2 SNX7 STAT4 HECTD2 USP6NL EPB41L2 TUBA1A MYC ACD PARK7 CNPY3 XPC KHDRBS3 HMOX1 TCF4 FTL USP7 RPAP3 AK3 RPL19 CLK1 METTL2A IDE HEATR1 XPNPEP1 GSR RARA FEZ2 HS2ST1 ORMDL3 TUBB6 CHMP2B AKAP8L IER2 PPM1E APPBP2 KIF13A MT-ND6 CENPH RPL36 RNASEH2A ADORA2A GOLT1B MDM2 PSME2 PFKFB4 SNCA GNAS PBK MMP2 MRPL36 ATP1B1 ACLY PARP1 LIG1 BAAT BANF1 ZBTB21 MEF2C APEX1 TCTN1 MRPS23 RGPD2 TGOLN2 JAK2 PGRMC1 SLC75A1 CITED2 SLC37A4 DMTF1 ZNF451 MAST2 ECH1 TCEAL9 POLR1C DDIAS ZNG1E CDC16 ESPL1 ZNF318 GET1 PSMC6 ATP6V0E1 TUBB3 SELENOW COIL PAK4 FBL MIF RFX5 TEX10 RHOB PAX3 VKORC1 RPS6 DLL4 NME2 IFRD2 CIT POLR2I TOMM34 H3C4 NFKB2 ZBTB35 ACTN1 SYNGR3 COL2A1 EEF2K GADD45A EIF1 PI4KA PRDX2 NPC1 BCL7B SLC11A2 DFFB NIT1 EMG1 CEBPB LMNB1 BLMH UBE3C RFC2 PMVK ZNF589 TOPBP1 TALDO1 S100A4 RAB1A CRISP3 SLC6A3 PDCD6IP DAD1 TGFBR2 RFC4 TRUB2 RNF167 TLK2 CHMP6 CPS1 ALDH3A2 SHCBP1 ABL1 ATP6V1D INA VBP1 GRWD1 P4HTM GAPDH H2BC15 ALG8 CTNNAL1 TARBP1 RBM34 AASDHPPT BAX GABARAPL1 NUP37 CCT5 CCL11 AIF1 GLRX CDK4 EPS15 PIK3C3 ATP11C ATP6V1F PSME1 MAPK3 FPGS RRAGA OXCT1 CDCA5 KIF2C CDCA4 HSPE1 MBNL1 MAPKAPK2 MAD2L1 PSENEN PTPRF CISD1 CEP57 CXCL12 RNF145 PSMD12 XPO7 GNAI3 MUC1 ABHD4 CGRRF1 GSDMB POLE3 H2AC19 CENPU RPS18 CNTN1 L1CAM TMBIM6 BIRC2 FZD1 SAT1 MTHFD2 CREG1 MYBL1 YKT6 PPP1R15A DRD2 ZP3 FASTKD5 LMOD1 MRPL3 RPP40 ANKRD10 STAT3 RBM15B PDHA1 MRE11 TRAK2 CBR1 UEVLD SPRED2 BNIP3L RGS2 ST3GAL5 RPL4 STAT5B TMCO1 PLEKHA7 ABCC4 BAG3 NVL TPD52L2 SRPX SUCLA2 CDC6 RAD54L SIX1 NFKBIE STUB1 EBNA1BP2 NET1 RAD50 MAP6 IFNAR1 NT5DC2 DHDDS TMED10 UBE3B BDNF ANKRD26 FCHO1 TIMM23B GRN PGK1 PSMD2 IKBIP UBE2C TST KAT2B CSNK1A1 TIMM9 MAT2A JUNB PROS1 NSA2 GRM4 PEX3 HOMER2 YIPF5 YME1L1 KARS1 CCDC92 CSNK1D RECQL CEP55 KLK2 DNAJB6 MLEC ARL1 PFAS NFE2L3 INPP4B BCL2L2 GARRE1 PAICS PSAP SLC25A6 TACC3 PYCR1 HLA-E MYCBP2 NUP133 TMEM50A HDAC6 PLSCR1 POU4F1 CTSS GRIN2D TFAP2A ABCB1 KIF20A TCEA2 ME1 UBE2G1 MCM10 GPX1 HSP90AA1 SMC1A TPPP3 PIGB NUDT9 SLC25A5 NUDCD3 ATP6V1B2 CCT6A PTPN12 VGLL4 PSEN2 COQ8A GNB1 UHRF1 TGFB2 TIGAR ZMYM2 NGRN STIL SPDEF RBM12B ABCB6 KLF6 MAFG CES2 CCNA2 CALM3 NFKBIB NOP56 ZWINT MED1 UGT2B7 CDKN1A ATF4 SLC30A1 BCAS2 ACAT2 DYRK3 RHOA RPS13 ID1 PIK3R4 RFC5 ZDHHC6 SLC35B1 NR2F2 SMARCC1 PAPSS1 POU4F2 MAP4K4 TIPARP DHCR7 COL5A1 UBE2V2 VDAC1 CETN3 MELK STAT1 DNA2 TPR EXOSC5 ASNS TAPBP SRP72 PYGL GNAI1 MRPL53 PPM1L NCAPD2 SLC25A27 ZW10 CCNF TMX1 SYP PPP1CC ME2 TRIM13 SESN1 ZNF469 PCDH8 NDUFA13 BRD3 SUPV3L1 FOXO4 AMY1A GOLGA2 H1-0 COL16A1 PUS1 CTTN ARNT2 CD55 NR4A3 RAPGEF2 NUP88 CDH11 PTPN1 SULT1A1 EAPP MRPL13 PDE4C DCTD JKAMP ADAM8 CNKSR3 TATDN2 AIFM1 CDK5 HES1 FAM13A NUS1 PSMB3 RAE1 AURKB SLC18A2 LBR EED KCNQ2 MCOLN1 ATP1A2 TESK1 CDK1 SLC5A6 ARID4B MPDZ CDC45 HSPG2 FYN KRT18 GPS1 IFNGR1 DYNLL1 P2RX3 COG2 HDAC9 FBXO11 PLK3 CBLB STIMATE KAT6A CTNNB1 GNA11 DERA RRM1 APBB2 RPL15 UBE2T SGK2 HIKESHI ADGRG1 E2F1 SLC5A5 NCEH1 HLA-A IGF2R ZWILCH VPS4B SIX3 FAH THEM4 FGF8 RBM20 ORC6 STRBP ANP32E KIF5C RPS3 TF MORF4L2 SGCE PRDX1 MAP2K4 CDCA3 NR2F6 PCNA MRPL12 FOXO3 SMIM15 FKBP5 SESN2 POP4 NCAPH CCNG2 RPS25 PIK3R3 HDAC2 PDS5A OTX2 LRCH4 KNL1 SEPTIN5 DYNLT3 SUZ12 EPHX2 BZW1 NR3C1 SSB CHIC2 ATRAID FLAD1 MED24 EZH2 ZNF274 RNF19B EXOG FHL2 SLC2A1 NDRG1 MORF4L1 PHF5A SDK2 IQGAP1 CYP2D6 COASY TCEAL4 AURKA ACADM EXOSC8 EPHA3 ASGR1 TP53 CDK19 TAF9 TRIM2 PEBP1 CENPK PRKAG1 PPCS SMAP1 CS RPA3 HERPUD1 KNSTRN MORN2 GNB3 BMF PDK4 COX6B1 RPS7 COL6A3 RBP1 TES GSTM2 ECD TCTA CREM CENPF NR2F1 DCUN1D4 GRB14 SLC6A8 NFKBIA SYT1 FUT4 HYOU1 HEXA H2BC5 DHFR SEC23A VEGFD SNURF B4GALT5 SEMA4B CCNE2 TPRKB KDM3A ARPC3 UBQLN2 MCM4 HSPD1 SYNE2 SLC39A10 SNRPB TMEM126A BCL2 ATAD5 STMN1 EMX1 PITPNA MKI67 OST4 CAMSAP2 CDH10 ASCC3 PSMA7 TIMMDC1 NR5A1 BIRC5 CRIM1 LAMC2 ADAM12 GUCY1B1 PCMT1 ZNG1F CYP39A1 MAPK13 NAT1 AHSA1 DCX RALA GSK3B ICE1 H2AC8 IARS2 BBC3 BZW2 DBNDD2 FAM229B CCND1 GNPDA1 MAN2B1 PPP2R5A CDK13 MACF1 CIAO3 JMJD6 E2F7 SCARB1 ARHGEF12 ERO1A PIK3CA COQ5 GSTM1 REL IRF1 PDIA5 HMGA2 C1orf162 RBKS SRSF1 PPIL1 WASHC5 TFDP1 HDGFL3 SLC25A14 COPS5 KIF11 IGF1R PCM1 SPTAN1 PRDX3 PLIN2 PSMA1 MTA1 GJA1 LSM5 RPIA CD24 ALDH9A1 KAT6B CLIC4 DECR1 TK1 MBOAT7 FGFR2 NOP58 SNX13 EIF3E SCP2 FGF7 TBC1D31 KRT81 WFS1 ANGPTL2 IKBKB RPL9 PUS7 MEST SMAD4 MDK PSMD14 E2F8 GMIP AIFM2 ARNT PEG10 LSS RXYLT1 RPL29 MCM6 ACHE MAP1LC3B C1D ORMDL2 MDH2 CLEC4A RPS27A HEBP1 ABCC5 ABCF1 GAGE2A GINS1 PARP2 DNAJB4 CPSF4 MCL1 TBP PECR NCAM1 RRP12 B3GAT1 FAM174A ETV1 NANOG PVR ILF2 PRKCD COG4 CIAO2B GSTM3 CHKA EPHB2 PRKACA SLC38A1 F3 UBR7 RUVBL1 RPS10 PAFAH1B1 SSR1 PLEKHM1 ISOC1 CYP26B1 TSC22D3 PPA1 ARL4D CLK2 BCL2L1 PRMT5 NFKBIZ USP54 NLRC5 MYLK PLEKHJ1 PIGF FGF18 NUP62 IER3 SYT4 SMIM19 ZNF555 ATIC STAP2 GNAQ ANXA8L1 ARHGAP1 CD19 DCP1B GSN XRN2 IDI1 UFM1 DENND3 SERPINE2 RNF121 FZD2 YTHDF1 JUN CPNE3 NR4A2 ARIH1 SLC71A1 TXNDC5 GATA2 SLC1A4 MND1 GSTA4 RAB6C PGAM1 HMG20B BCL2L11 TMEM65 DHX29 FDPS ZRANB2 TAF7 MRPS2 KDM5B TUBB2B SNX6 TMEM167A TRAP1 RPL13A CEBPZ PGA3 INTS3 B2M SIRT3 EIF4G1 KEAP1 PUF60 GSTZ1 PDHX ARSG TERF2IP OSTC SNRPG NUP50 STMN2 TM2D2 BLCAP DAG1 CRK TNFRSF10B NUCB2 VAV3 PIN1 ENDOG CDC7 GINS2 PDHB ABCA6 NSG1 RPLP0 ATF1 CAPS DDIT4 ISG15 SPCS2 CTNND1 DFFA CDKN3 BRIP1 FKBP1A ZFAND2A PRKAA1 CCND3 NAA50 KLHDC2 APOC1 RAB4A HSPA6 GLUL PHGDH SOS1 TSPAN3 COMT NR1H2 HMMR FGF2 GFOD1 CKS2 WIPF2 CKS1B PRUNE1 RPL17 ITGB1BP1 NOTCH1 KIAA0753 CTH ZNF587 H1-2 DUSP22 KCNF1 FSTL1 LRPAP1 IGF2BP2 SATB1 PPIA DUSP11 DUSP1 OPHN1 HSPA1B PSMD3 LIPA C1QBP NFYB SMAD1 TGFB3 TAGLN ST3GAL1 KDM5A MPO ZNF180 FASN PLAGL1 SKIC8 LEF1 DNM1 EIF2S1 USP18 GNAI2 ARF4 NRF1 SOCS2 CCNG1 HAPSTR1 ATP2C1 CHP1 CASP2 POLB AKR1C3 CHMP4A COPB2 CDH7 BEX3 ATRX LDHA SEMA3A CD320 NISCH AATF ATG12 PLA2G7 CYCS TOPORS DCTN6 MCUR1 RRM2 EPHX1 ALAS1 RPL28 ALDOA CLSTN1 PSMG1 MAP1LC3A CIB1 GSTO1 ASF1B TSEN2 ANKRD36B CTSB SPOPL NDUFV2 ZBTB41 COL1A2 TNFAIP8 PAF1 ROCK1 RUMY3 VIM RACGAP1 GSK3A ZDHHC16 CEBPD OXA1L FKBP4 MRPS16 YWHAB PSMA4 NENF SLC2A3 OTUD7B COA6 ATP5PF EGR1 ADGRE5 GGT1 IFRD1 KLHL24 RASA1 H2BC14 ACADVL VAMP2 ATP5MK NOSIP SOD1 EIF3A DUSP6 HTATSF1 USP22 DLL1 PDIA6 CRTAP STAMBP GAA IARS1 CLTB VAMP7 COL4A1 STK10 GDF15 CXCR4 PTPRK ATP5F1B MDH1 DUSP14 PSAT1 GCLM WIPI1 MAFF SULF1 DRAP1 KRT19 TXNL4B GADD45G PGM1 HSPA5 PPM1B ABCF3 MYL4 CIAPIN1 SKA1 H2AX RPL24 CDK5R1 NFIL3 DDC RHEB SEC62 SMC2 RASSF1 LYPLA1 SLITRK1 OAZ1 ZNF367 GNB5 PSMC3 CHRNA4 NOC3L TERT CASP9 GPC1 DMRTA1 MMADHC MVP ABCA1 ZMIZ1 WDR7 MKNK1 ATF6B ECI1 EEF1G ADSL CAST GRIA2 NUSAP1 MYL1 PRR11 COPA MNAT1 KCNJ8 RRS1 PPARD RNH1 ALDH2 HSP90B1 CERT1 ARFIP2 XIAP ADO GXYLT1 UTP14A ADAT1 MTMR2 SLC2A6 MPZL1 BLTP2 SRSF10 NPEPL1 AGL PRKX COX8A PTK2B HSD17B8 CENPE GTF2H2C DNM1L AMY2A RAD21 IKBKG FBXO21 INSM1 NCBP1 MRPL37 CCND2 LPCAT1 PSRC1 TUBB4B H2AZ1 PTTG1 HES5 BECN1 EPHA7 SLC35A3 MSH6 NOS3 EVL ATF6 PCBD1 PPARA NES IL13RA1 SNAP25 RAC2 KCNK1 SMAD5 NEUROD1 SPR NRXN1 SEPTIN10 CCDC85B RRP1B AHCY METRN ASF1A ARHGEF9 PRKG1 UNKL P4HA2 SLC35A1 MSL2 C2CD2 MAPK12 ELAC2 CSK SEC11A FIRRM HSPA13 C1S CALU ACP1 MSI2 CRELD2 GAS2 STK25 LSM1 SNAI2 POLG2 NUDT21 SRP9 ADH5 DLG4 GADD45B CREBRF IGFBP4 RPL7A NOL3 VAPB PAPOLA NDUFV3 SPMIP6 SEPHS2 HCK SLBP GUSB USP14 SMC4 H2BC12 POLR2E NFE2L2 TXNRD1 ACTL6A BPHL ARIH2 PPP1CB NFKB1 TMED2 TMEM14C LRP1 UBA3 TPX2 TENT4A C5 MYB PHKB ASAH1 RPL27 BTG3 RFC3 UBB MALT1 KIT CRABP2 TMEM128 KIFBP DEPDC1B H2BC9 RB1 TBX2 DHX15 NME1 LILRA6 CFL2 MITF SLC25A46 STAR SRXN1 AR FIG4 PDGFB G3BP2 TIMM17B PSMD4 SERTAD1 HSF2 PSMD8 NRG1 WARS1 MRPL15 SLC47A1 NHP2 CYP2C9 WNT5A SACM1L EIF2B1 ACTA1 DPY30 FOXJ3 SLC35F2 OIP5 UQCRFS1 AKR7A2 RAB27A ETS1 MTR RNPC3 RPL8 GPX4 ITGB1 NEIL3 AMER1 CTCF CCP110 RTN2 PPOX PLS1 PPP2R3C RELN SCCPDH GGCX MRPS6 SYN1 DLGAP5 DAAM1 SGO2 AMDHD2 NRCAM ROBO1 OXSR1 TUBA1B MRPL14 MAPKAPK3 RNPS1 ASB3 UBE2Q2 SLC27A1 H2AC15 PPP1R17 PPP2CA TRIB1 GLDC ZEB2 NFATC3 DIPK1A TUBA1C SNRPD3 COL4A2 MYBL2 PCLAF RHOV CREB1 TP53I3 CARS1 ITGAE KRT17 HIF1A ANXA5 DEPDC1 HELLS TLCD3A TBPL1 AP2B1 BID RAB11FIP2 DNAJB9 GAP43 SLIT2 SYTL1 MAP1B CASP7 SLC17A6 BTK PGA5 GPI GIN1 RAC1 MLLT11 BLOC1S2 RAD51AP1 SFTPA1 ELP1 RUMY1 BBS10 PLRG1 ATG3 HSPA4 DAXX NQO1 PCK1 POPDC3 SLC25A4 KRT6A FERMT2 MSMO1 EIF3C OLFML2B ERO1B RPS2 RPL3 UQCRC1 BSCL2 MTF2 CASP3 CENPW LYRM1 SLK GFUS SUMO1 LMNA EMX2 PTX3 PSEN1 DPM2 RPL7L1 TRIAP1 CD58 NAIP SLC1A2 MAPT SELENOS HSPA8 PSMF1 SPAG7 SNRPA LYAR RBFOX3 SUV39H1 SKP1 DNMT3A RNASE4 PTK2 LAGE3 TGFB1 GIMAP8 GBF1 LHX2 GALNT3 ACBD3 GMNN NRIP1 SMARCD2 SCRN1 SLC2A14 HSD17B10 ELAVL3 SRD5A1 ZNF420 CBX4 IFI6 ZNF586 POLR2K USP1 PAK1 LGMN CNOT4 GTF2A2 EFNA1 PRKAB2 HSD17B11 PRKDC SRM TOR1A ABCG1 MTAP CDC26 SPAG5 RSL24D1 CCDC86 MARCKS BTN3A2 CTPS1 H2AC6 DPH2 GEN1 RPL36A ABCC2 SEMA6A ASS1 EIF3D ATMIN NFATC4 HMGCS1 PPM1D RAD51C IFI44L TNFSF13B KIF18B ATG4C NRAS CHST11 RPL39L CYP11B2 JAK1 NNMT BUB1B ARRDC4 SCAND1 CHAT MTFR1 SOX9 PIGP ARPP19 CDC42 ORC1 USO1 CANX APBA1 VRK1 DLAT CDH2 ATM EI24 BCL3 NUF2 TBC1D9B LDLR NOL11 TCERG1 ENO2 CDC25B FEN1 AMZ2 HEXB SCOC F2R DPP10 NIPSNAP3A MAPK14 FSD1 CYP2E1 CASK HMBS LAP3 RPSA GDI2 DDR1 PRDM10 REEP5 ATF5 CIAO2A NUP85 ELOC DDIT3 SULT1C2 SHB RPL11 VPS72 MTHFD1 ANLN TSG101 DHRS7 CRY1 PSMD9 FLNA OGA RAD9A PLA2G15 AKAP8 NNT STX1A EN1 HAUS1 G3BP1 KTN1 TXNIP SCN3A CACNA1A IFITM2 LOXL1 GPHRB NAMPT MOB1A PGF MAGI1 CDCA8 POP5 PCDHA9 MICALL1 CNPY2 PIK3C2B C2CD5 AKT1 HSP90AB1 RPL32 FURIN CDC25A RAB21 ST7 SMARCA4 HPRT1 ILK CMSS1 RBM6 TM9SF2 BLVRA TP53BP1 ETF1 FANCI POR SLC25A13 BCL2L13 PLOD3 FAS SEMA6D SENP6 SHC1 PIP4K2B MAP2 ZNG1A DUSP4 PGM3 GLOD4 H2BC3 RFNG PSMB6 IDH3A ELMOD1 POC1B-GALNT4 HSF1 TRAM1 TXLNA LAMP1 LRRC41 MED12 PFN1 OPN3 FBXO7 PCDHA1 DUSP3 HSPBAP1 NHLH1 GINS3 ITPKC RPS5 PIH1D1 FAT1 PFKL IFITM1 RAI14 SDHB MAPK1 CEBPA TTK MANF PFKP ORC4 DCK HERC5 COL11A1 RTKN MRPS17 ALDH8A1 INSIG1 RPL26 GRIK5 H3C2 STXBP2 FLRT2 NCK2 DBF4 FRS2 TIMM22 NUDT5 DAPK1 CALCOCO1 CHEK2 ELAVL1 CDK7 ENOSF1 PXMP2 ZNF114 RUFY3 TRIB3 ADAM10 PLP2 PKIG RPN1 KIF23 TRIP13 TPI1 GLUD1 SUMF1 PLXDC2 POLR2H IRS1 TUT7 EFCAB14 ITGAV TNIP1 HCST NIPSNAP1 KYAT3 PSME3 SLC27A3 PINK1 BAD FOSB PANK3 EIF4B UGDH ENOPH1 GLB1 CSNK1E EXOSC4 PCCB HADHA MAPK9 TFAM RBX1 BCAT1 KIF15 GABRB3 SLC7A5 ADCY1 MYO18A ICMT RELA NEUROG2 CARD8 TMEM185A FBXL12 ZNF682 NTRK1 CYBRD1 PTPN6 YWHAZ ANO10 HADH LRRFIP2 APP PIK3R1 SNX11 RIPK1 ALDH7A1 ATP11B CCNB1 AKR1B1 ACOX1 AARS1 MRPL58 CLTC PDE1A LSM2 HACD3 SLC3A2 TPM1 HSPB1 TPBG NPTX2 RAN NOTCH3 KLHL9 CTHRC1 CCT7 H2BC21 GPHRA SPC25 HNRNPM TIAM1 LAT VDAC2 TRAF6 ETNK1 TM9SF3 SAMHD1 EEA1 MSH2 PSMC1 BRMS1L PAX6 EIF2S2 CTSL NPRL2 IPO13 B3GALT6 SACK1D TRAM2 TRAPPC3 RAB31 CD4 CHERP NPTX1 ITPR2 RTN4IP1 ABHD6 TMED7 TM7SF3 ACAA1 SGPP1 FBXO22 PSIP1 GGT5 CLDN5 ATP5F1C SMC3 PLK1 SEL1L ONECUT1 MOK TNFRSF21 TOMM20 DDX60 EXO1 RPS20 DNAJC15 RPA2 MAP3K4 GTF2E2 GUCY1A1 CAT H2AZ2 BRCA1 FAM20B SRSF2 PRKCB CEL WDR43 KHDC4 CORO1A S100A14 TCFL5 ATAD2 FTH1 ACSL1 TLE1 FSAF1 SRSF9 ENC1 TUBG1 NCAPG GABBR1 PPARGC1A GOT1 CLPX ABCC1 IKZF1 ACTA2 TSKU UBE2K NCOA3 POLE2 SST SGCB RGPD1 GEMIN5 APLP1 BDH1 DCC ABCB10 PECAM1 BCAT2 ITGA4 CCL2 PTEN CDK6 PPIE CARMIL1 EP300 PLCB3 KDELR2 CDK2 NDUFB3 MBD4 SKIC2 INPP1 RALGDS CHN1 POMZP3 IRF7 ISL1 PHKA1 DACH1 ETFA EDEM1 SMARCA5 C6orf62 GGH GCLC CHAC2 WDR3 CHAC1 ATP6AP1 ARHGAP9 ADI1 PRAF2 ZFAND1 ACTN2 NGFR NPDC1 TWF2 NOLC1 ACAT1 WASHC4 FBXO32 AP3M1 ATP6V0B SLC35A5 FOS G6PD LRP10 HS6ST2 TXNRD2 LPGAT1 EIF3K XBP1 FBXO5 H1-4 RPL35 VPS28 HBA2 CDC20 NMT1 NEK2 XRCC5 MCM7 NEFL ARHGEF2 RANBP2 HSPA9 GTPBP8 TIMP2 FDFT1 IFITM3 SH3GLB1 CCNC PRKAB1 PAIP1 CEMIP2 CCNH EXT1 DDB2 RPP38 GRB10 DEK PIK3C2A MPC2 H3C10 RPL22 STXBP1 RNMT SH3BGRL3 TRAF1 PRR7 SLC7A11 H2AC11 KLHL21 ANXA2 H3C3 CLU PSMD10 COL1A1 PRELID3B CHRNB2 KCTD5 RSU1 UBE2A UCHL1 AKR1B10 PAFAH1B3 INHBE PRKACB CASC3 ZNF165 HOMER1 TYMS ZNF217 UBA52 CTSD MRPL40 TXNDC9 CRYZ LEPROTL1 MCM3
